Paper: PMC7856076
Source: Rummagene, which extracts columns of genes from supplementary tables. Genes are given as human symbols even where the study used another organism, and not in the table's order.

Column: NIHMS1658935-supplement-Table_S4.xlsx-Downregulated_Genes-Downregulated_Pan-Neurodegenerative_Gene_Annotations
Caption: disease-predominant gene signatures for each disease, which were intersected to identify possible pan-neurodegenerative genes (**Table S4**)
Genes (45): ACTR10 ACTR6 ATP5MF ATP6V1G2 AUH B3GALNT1 BEX3 CDKN2D CDKN3 CGREF1 CHL1 COPS5 DLG3 DNM3 FIBP GOLT1B ITFG1 ITPA JPT1 MAGED1 MCM4 MPPED2 MRPS35 MSH2 MYG1 NDUFA7 NDUFB8 ORC3 PAFAH1B1 PDHB PEX7 PSMA1 PTP4A1 SNX10 SPCS1 STYK1 TAF9 TCEAL4 TM7SF2 TMEFF1 TUBA1A TUBB3 TUBB4B UQCRFS1 UQCRQ

Column: NIHMS1658935-supplement-Table_S4.xlsx-Upregulated_Genes-Downregulated_Pan-Neurodegenerative_Gene_Annotations
Caption: disease-predominant gene signatures for each disease, which were intersected to identify possible pan-neurodegenerative genes (**Table S4**)
Genes (88): AEBP1 BAZ1A BCL6 BTG1 C3 CEBPB CEBPD CFLAR CHD9 CSF1R CSRP1 CTSH CTSS CXCR4 DCLRE1C DDIT4 EBLN2 EMP3 EZR FAM107A FBXW4 FCGR2A FKBP5 FOXO4 GFAP GJA1 GRAMD2B HCLS1 HNRNPF IL10RA ITGB2 ITPKB ITPRID2 KANK1 KAT6A KCNE4 LARP7 LRP4 MID1IP1 MS4A6A MSN MT1F MT1H MXI1 NACC2 NBPF1 NFKBIA PABPC1 PELI1 PLOD2 PNISR PTTG1IP PXDC1 RNASET2 S100A10 S100A4 SASH1 SCIN SERBP1 SERPINB6 SGK1 SIRT1 SLCO4A1 SORBS1 SPARC SPEN SRRM2 STAG1 SYNM TBL1X TCF12 THOC2 TJP2 TLR5 TMEM47 TOB1 TOB2 TRIM8 TRIP10 TRPS1 VCAN VEZF1 WASF2 YBX1 ZBTB1 ZBTB16 ZBTB20 ZNF217
